Paper: PMC10910712
Source: Rummagene, which extracts columns of genes from supplementary tables. Genes are given as human symbols even where the study used another organism, and not in the table's order.

Column: 12864_2024_10147_MOESM2_ESM.xlsx-Supplementary_Table_S2-Unnamed_1
Genes (783): NECTIN4, BACE2, CD37, COL6A2, RPS17, PSAP, FCGR2B, CXCL8, PKIB, ACTN1, SERPINB1, LHX2, SVOPL, CLEC14A, H2AZ1, CCL5, HPGD, MITF, CD34, IL18, PCOLCE, CPE, IFITM1, TYMS, TINAGL1, DEFB1, SERPINE2, FTH1, C19orf33, GZMK, BCAN, CCL19, SOSTDC1, C1S, ATP1B1, SPINK5, IGFBP4, BCAM, WIF1, DST, CALD1, PECAM1, RNASE1, BRI3, NNAT, GPNMB, RAB11FIP1, CDC20, WFDC2, CLDN4, WDFY4, CALML5, GSN, LMCD1, GSTP1, ANXA1, TNF, SELENOK, FCER1A, CD3D, PTTG1, TNFRSF4, MT-CO2, CXCL14, PLVAP, KRTDAP, PCMTD1, COXFA4L2, RAMP3, NECTIN1, TWIST2, FXYD6, DYNLL1, TK1, CD7, MFGE8, GLUL, CCNB2, PMP22, CPVL, SNCA, IFITM2, OVOL1, LIMS1, PFN1, MYH11, KRT1, MT4, CRIP2, KRT23, CST3, HOPX, SNORC, BCL2A1, PRRX1, TUBB, CSTB, KRT7, KRT2, LGALS7, SMC4, MKI67, DNASE1L3, BOC, HSP90B1, COL17A1, MFSD12, SPOCK2, OSM, MS4A6A, CLEC2D, ECRG4, RBP7, GPM6B, SELENOM, EGR2, CD48, HNRNPA1, ROPN1, LTC4S, EPHB6, CTSH, GZMM, SOX4, ADAMTS1, GPX4, IER5, LST1, EMCN, VSIG4, CST6, IL1R2, PDLIM1, CLEC7A, TPD52L1, BATF, SOCS3, FXYD5, KRT6B, CCDC80, CD83, PRF1, AZGP1, KIT, RPL3, SERTAD4, PHGDH, IGFBP3, IGFBP5, TGFBI, GPC6, SLC2A3, SELENOP, PCLAF, RGS13, HSPA2, MACROH2A1, KRT10, CAPN3, LAMB3, MFAP4, COL1A1, SERPINF1, TSC22D1, TBC1D4, AQP3, CALML3, CD3E, G0S2, CRIM1, SCGB2A2, HERPUD1, LGALS3, SPI1, BIRC3, HINT1, XCL2, TOP2A, POSTN, NET1, KLF2, AOPEP, FBXO2, IL7R, KLRB1, CLU, S100B, C12orf75, NICOL1, GZMA, GLRX, CADM1, FTL, RETREG1, CTNNAL1, SELE, HLA-DMB, CYP27A1, PSMB9, F13A1, TFPI, C1QC, TM4SF18, RNASE6, PLAC9, MT-ND3, LAT, NRN1, SCPEP1, VCAN, HYAL2, ID1, TMEM45A, SERPINB4, CTNNBIP1, BTK, IGLL5, GLTP, LGALS7B, ID2, TIMP3, FABP4, SERPINB2, GMFG, CXCL12, HMGN2, NSG1, MATK, PDLIM3, ALOX5AP, KLK11, KRT28, MT2A, SEMA3C, UQCRH, TPM2, HLA-DPB1, A2M, CTSK, HSPB1, INSIG1, QPCT, LUM, PBK, SFRP1, CFD, RPS28, SNX3, ALDH3A2, MT1X, CHI3L1, C1QA, NR2F2, ID3, APOC1, CRISPLD2, CD59, FABP7, C1orf162, MYL9, CDKN3, NKG7, CXCL13, COXFA4L3, CARD18, GATA2, S100A9, AQP1, ADIRF, TPPP3, CRABP2, JAM2, TRIM29, ACTB, CCDC3, BGN, MT-CO1, STAC2, CLEC2B, NPM1, TRAT1, ASPM, HLA-DQA2, DSTN, KRT5, ITM2A, TSPAN7, CTSC, RHEX, NDRG1, LCK, NUPR1, LRATD1, KCNMB1, NPC2, VWA5A, MTUS1, IMPA2, DCT, SYT8, ASS1, SPRR1B, CTSG, CD63, PCSK2, PLPP3, CD8A, KRT15, IL2RG, EPCAM, AQP5, AIF1, RHOH, FBXO32, VWF, GMPR, CCL8, FXYD2, FN1, PDGFRB, MZB1, SLC12A2, LHFPL6, PMEL, FGF7, GNG11, TYRP1, CD1E, CYSTM1, SCRG1, LBH, CHST2, FGFBP1, APCDD1, LYVE1, PGRMC1, MGST1, CRIP1, HDC, IFITM3, PTGS2, HES4, KRT35, C1QB, APMAP, GCSAML, HES1, PRSS23, ID4, C11orf96, KRT17, SULT2B1, CCL4, MYLK, NPDC1, CEBPD, CSTA, PLEK, CENPW, KRT16, TPSB2, TNFRSF17, GZMB, HLA-DRA, HLA-DRB5, FCGBP, MGP, MS4A7, ACSBG1, CD1C, SNCG, S100A1, PERP, CD14, DERL3, GPR143, ACAP1, GPR155, CCN1, CNN3, KRT6A, DEK, TPSAB1, TUBB2B, TGFBR2, PKP3, GJA1, PALMD, NFIB, DUSP4, LMO2, GAPDH, S100A4, CXCL2, RGCC, GNLY, CALB2, RGS1, LRRC26, TCF4, CBR1, SFN, PNLIPRP3, UCP2, LGALS2, RPL28, CCR6, PRKCB, TNC, COL6A3, RPL29, TNFRSF18, FBLN1, KRT14, RHOV, MAP1B, TUBA1B, F10, SLPI, KRT8, IDO1, ATP1B3, MCOLN3, SCGB3A1, FXYD3, AKAP12, RGS5, PIP, LYZ, TPM1, FCER1G, ZFP36L2, HSD11B1, SERPINB5, COX4I2, ZNF331, HMGB1, LAPTM5, MCM7, CXCR4, PKP1, CD1A, PCP4, CST7, NMU, UBR4, C1QTNF12, RACK1, IL1B, SOCS1, PTPRE, GPX1, PRDX5, CNN1, MRC1, LAD1, CLDN3, TFAP2B, KLF5, CD52, XBP1, DAPL1, IL20RB, RPS3, ZNF683, ZWINT, KRT25, SAA1, RRM1, SSR4, CYB5A, LGMN, HMGB2, FSTL1, LY6E, RPLP1, C2CD4B, CTSW, CD3G, DAAM1, RAB25, ARL4A, CAV1, CPA3, LTB, TFCP2L1, DCN, VAMP5, GNA15, XCL1, CA12, TYROBP, TMSB4X, HPGDS, GZMH, MT1E, HMG20B, TCIM, GAMT, CD8B, CCND1, MS4A1, DUSP2, EVL, LMO4, RPL39, CD2, CLDN5, RGS10, JCHAIN, CDC42EP3, ATP1A1, CEP72, SAT1, ASAH1, RASGRP3, TUBA4A, MAL2, CCNB1, SEC11C, PLEK2, MMP7, GDPD2, CLDN1, MYC, SDCBP, PLP1, CD68, DUT, DSC3, IFNG, CTSS, IFI27, PPT1, SFRP2, S100A16, GJB2, NUSAP1, S100A14, CCN2, CLEC10A, RGS16, CRYAB, SELENOW, MMRN1, TM4SF1, RPS2, FASN, CD24, HSPD1, AHNAK2, IGFBP7, RPS18, CSRP1, ACKR1, MNDA, BEX3, FOLR2, LY6D, HTRA1, LSP1, ALDH2, DKK3, CORO1A, CXCL3, MPEG1, ACTA2, SDC1, CD53, SLC2A1, ZG16B, SCGB1D2, C1R, COTL1, HCK, PROX1, AKR1C3, NHERF2, EMP2, CISD1, GATA3, HLA-DQB2, APOE, SOX18, GAS6, SLC25A5, MAOB, CYBA, SCEL, S100A7, CD74, ACADVL, IRF8, S100A8, LEPROTL1, NCOR2, COL3A1, CYP1B1, CCL27, TOB1, RPL36A, CCL3, DPT, SPARC, ACTG2, ARHGDIB, KCNK7, SH3BGRL3, FBLN2, SPRY1, ALDH3A1, OSR1, ICAM3, PPFIBP1, DSP, LYPD3, CHP2, CKB, KRT18, SERPING1, CAVIN2, RGS2, EGFL7, SLC18A2, GJB6, CHCHD10, PTN, NOTCH3, PLAUR, NAAA, RAMP2, RPL12, ADGRL4, CCL4L2, CMA1, WFDC5, TIE1, PTPRF, CD27, IL32, NSMCE1, S100A2, PTGDS, FABP5, FRZB, MMP2, CXADR, BASP1, APOD, SRGN, NNMT, ARHGAP29, RCAN1, PCNA, COL6A1, MS4A2, GPR183, GSTM3, CD79A, DSG1, CYP4F8, PALLD, DSC1, CAPNS2, SPARCL1, CCL3L3, CYB561A3, HMGA1, CAPG, MLANA, CTHRC1, RORA, CREM, SOD3, RANBP1, IL6, FYB1, SPINT2, CRABP1, S100A10, DIO2, NAP1L1, DMKN, PTMA, FGL2, CPNE3, TAGLN, TNNT1, DCD, EDNRB, HLA-DRB1, RPLP0, PRXL2A, TFF3, APP, FNBP1, COL9A2, BIRC5, TRPM1, ZBTB16, CFH, CCL2, CYB5R1, GIMAP7, QPRT, HLA-DPA1, PRC1, ENG, TUBB4B, CKS1B, HLA-DQA1, SYNGR1, SLC24A5, RBP1, MFSD2A, BARX2, LCP1, KRT85, H2AZ2, CDK1, FKBP11, FBXW7, CCL21, RPL36, FCN1, ANGPT2, SLC38A2, VASP, CD207, RUBCNL, CENPF, CD69, TAX1BP3, PPP1R14A, VIM, TKT, ALOX5, MT-ND1, RAC2, MUCL1, FOSB, H4C3, UBE2C, PRELP, KRT19, HLA-DQB1, CLEC9A, SAMSN1, MT-CO3, CALM3, ACOT7, GATM, C3, FHL2, SBSN, STMN1, COL1A2, FST, LAG3, HLA-DMA, PDLIM4, TSC22D3, ELF3, RERGL, JUP, EFEMP1, TACSTD2, CIDEA, NPPC, PTPRC, HCST, DEGS1, CD9, CSF1R, PRDX6, TYR, MAD2L1, C1orf54, KRT31, APOBEC3G, SESN3, CTSZ, TMSB10

Column: 12864_2024_10147_MOESM6_ESM.xlsx-Supplementary_Table_S5-Unnamed_1
Genes (312): RPS3A, HSPA1A, XAB2, YWHAG, SEC31A, MRPL27, RRP1B, FDPS, C1orf35, SUCO, SLC3A2, SLC25A11, CWC15, LEPR, PABPC1, HSPA1B, RRP8, CAVIN1, RPS6, HSPA8, RPL37A, SDAD1, ANXA2, SLC25A5, RPL15, SMN1, DHX36, HNRNPH1, RPL29, LIMA1, AIMP1, ZCRB1, PA2G4, LGALS1, FASTKD2, RPL32, SF3B5, RPS7, MRPS5, ENO1, SRP14, SUMO2, SERPINH1, BST2, ATP5F1C, SYNE2, HSP90AA1, RPL31, S100A16, RPS3, ISG20, GAPDH, CLK1, URM1, RPL24, VIM, HNRNPA0, RPLP0, RPL8, RPS27L, LMF2, RNASE1, PPP1R10, POLR2B, RPS4X, HNRNPF, RPL28, RPL13A, RPL9, ALDH7A1, RPL3, EIF3L, S100A9, MRPS12, SPTAN1, SRP9, LARS1, RPS17, RPS5, RPS24, RPL4, ATP1A1, RPL41, RPL10A, HLA-A, NAA50, YBX3, HSPE1, MACF1, RPSA, XRCC5, LGALS3, CPSF3, RPLP2, INTS12, EBNA1BP2, ZFP36, JUN, NDRG1, CRYAB, IFIT1, PDCD4, RPS26, NARS1, AIMP2, SNW1, MRPL23, HMGN2, RPL36A, OAS1, DBI, RPS4Y1, DCN, RPS27A, UTP25, RPS20, RPF1, SSBP1, TSEN15, EIF5, RPS11, BASP1, TAGLN, CDKN2A, RPL6, CKAP4, EEF1A1, PTGES3, RPL34, BAZ2A, RPS12, DIMT1, DYNC1LI1, ST13, MRPL18, PNISR, RPL7, PRPF40A, RPL17, ZYX, POLR2L, RPS18, TXN, RPS14, RO60, SF3B1, SLC4A1AP, YBX1, NME1, HEXIM2, DDX59, HSP90AB1, RTCB, WARS1, SRSF11, APOBEC3C, RPL11, LYAR, RPL36, PCBP2, RBPMS, DDX5, LDHB, SHFL, ZFP36L1, RPS25, LMNA, SF3B6, S100A4, RPL27, ARPC1B, TSEN2, EIF2B3, NSRP1, HMGB1, INTS6, MBNL1, PPIA, H1-10, BRCA1, PEBP1, UPF2, NSUN2, BTF3, KARS1, FSCN1, ILF2, CFL1, MVP, EPPK1, EIF2B4, RPL5, PFN1, RPL27A, CSDE1, CORO1A, TNPO1, EIF2A, ZC3H12A, RPS21, DNAJA1, CSRP1, RPL23A, SORBS2, PKM, RPL13, RPS10, CNBP, IPO9, ZFP36L2, RPL37, RPS29, RPS28, UBA52, RPL35, RPL39, RPL12, RPL7A, RPL23, TMSB4X, NUCLEOLIN, SAMSN1, RPS13, SLIRP, POLR2E, MRPL16, IFIT3, MRTO4, PLEC, DST, TIAL1, ANP32A, HSPD1, MRPL2, MRPL54, ZNF207, TAGLN2, CALR, RNASET2, WDR6, EIF2AK1, MACROH2A1, GSTP1, NAP1L1, FKBP1A, EIF1AX, RPL14, ANG, HNRNPA2B1, EIF4A2, CD44, RPL26, RPL38, DCD, RPL30, HSPA5, TENT5A, RPL19, HNRNPH2, SNRPG, CEBPZ, UBQLN1, FLNA, CSTB, RPS23, TPT1, DYNLL1, RPL35A, ZCCHC2, TSR1, UBE2N, EIF4ENIF1, MYO5A, TRMT13, RBMX, PTMA, RPL21, ATP2A2, SEC62, CANX, LAS1L, DDX52, RPS15A, EIF3E, RPS19, RPL22, RACK1, HSPB1, EIF3H, RNPS1, RPS9, PDLIM5, SYNCRIP, DHX29, IFI16, RPL18, EEF1B2, MRPL33, PRDX1, SRSF8, MANF, RPS16, TXNL4A, NAF1, ALDOA, ACAT1, RPL18A, HNRNPC, GDI2, RNASEH2C, RPS8, APOBEC3G

Column: 12864_2024_10147_MOESM7_ESM.xlsx-deg_exp_RBP-Additional_file_7_Different_RBP_genes_between_PIG1_and_PIG3V_melanocytes_using_scRNA-seq_data
Genes (350): IFIT1, EIF3K, RPS9, BASP1, ADARB1, SMAD1, LIMA1, PPARGC1A, PAFAH1B3, NARS2, NCBP3, PIN4, EEFSEC, LIN28B, ELAVL2, NOP9, UPF3B, MSI2, CWC22, HDLBP, AFF3, CNDP2, PINX1, COL14A1, BYSL, NDRG1, CTIF, LSM14A, ZCCHC17, TST, STK10, NYNRIN, EXOSC5, PUS3, MRPL48, NXF3, SAMHD1, STAU2, CHGA, PABPC4L, SORBS2, ARPC1B, MRPL49, EIF5B, SRRM3, CELF6, KRT18, SETD7, XPO5, PC, PPAN, SRSF8, RPS21, ZC3H6, PARP12, WDR6, PHGDH, RIF1, MAP2, CSTB, ZC3H12A, EEF2, HLA-A, GEMIN7, TRIM71, MRPL24, MIF4GD, ZNF239, SLBP, NKTR, PUM3, ARHGEF28, ACAT1, SRSF12, ANK3, RPL12, SCG3, CNOT3, MKRN3, METTL25B, BAZ2B, LARP7, P2RX7, ADAR, TAF15, PAICS, YBX2, AARS2, SAMSN1, ESRP1, MRPS10, FBXO17, FN1, NPM2, HADHB, CNN2, C12orf43, AFP, TDRD7, RPP40, HOOK1, MBNL3, NDRG2, NOSIP, SSU72, SPTBN1, MYO5A, SSB, FBLL1, TKT, NDUFS6, INTS9, PPIG, BICC1, UBAP2L, GSTP1, DDX47, ZC3H13, LRP1, NOL8, GSPT2, DLAT, MAPT, DDX43, RRP36, FBL, RPS19, METTL16, PPARGC1B, MAP1B, PRKDC, NDRG4, PIH1D1, SLC25A11, RPS11, TRIM56, PRPF40B, FLNB, OASL, NSRP1, UPF2, CRYAB, SMAD7, IFIH1, AGFG1, CPNE3, RPL14, PCBP3, RPL31, FEN1, PAWR, ABT1, ALDOC, NOC4L, PDCD7, TES, ZCCHC9, RPL7, SMAD6, CSRP1, RBM19, DSP, C19orf47, TGS1, RBBP6, CELF2, HERC5, SCAF1, SLIRP, TDRD9, RPS28, RBM42, RBMS3, PCDH20, UTP20, PRMT1, RIGI, STX7, CLK2, TAGLN, ATP1A1, TPR, DAP3, NLRP11, CMTR1, POLR2G, POLR2I, ZYX, MGST1, LSM1, CNOT12, ATXN1, KTN1, MRPL9, MAT1A, CC2D1B, THOC2, NOVA1, DCPS, ROR2, TARBP2, MEX3D, DUSP9, EIF6, MSI1, DNAJC2, TERT, PMS1, HMGN5, DICER1, PTBP3, CLNS1A, RBM24, HADH, RPL13A, RUVBL2, CXXC5, CDKN2A, AHCYL2, RPL18, U2AF1L4, ISG20, GAS2, ZNF579, S100A16, UBE2M, SART3, NOA1, SMG5, ZC3H10, RPL29, ADAT3, TNS1, RBM20, FDXACB1, ATP2A2, MRPL2, TRIM28, PPP1CC, SECISBP2L, DDX55, SCAMP3, PEBP1, TRPT1, BST2, INTS3, ERP29, ZNF106, HELZ, PRPF31, RRS1, RBM11, ZNF473, RPL10, TSEN34, MKI67, UNKL, TXN, WDR75, IGHMBP2, DDX60, SLC3A2, SERPINH1, TARS2, CCAR1, STXBP1, SMAD3, BAG4, EED, THOC3, ALDH6A1, MRPS18A, ZFP36L1, GOLGB1, PIWIL4, EEF1A2, SMG9, RPL22L1, RPS20, GOLGA4, KHDRBS3, POLR2B, PSIP1, RPL28, MRPS18B, BZW1, RPUSD3, CTU1, SFSWAP, CGN, ARHGEF2, GPATCH1, LDHB, GRWD1, LMF2, RPS5, GPR161, POU5F1, KIN, NR0B1, FSCN1, TIPARP, ANGEL1, RPP21, ZFP36, ZC3H8, LUC7L3, SORBS1, TMED10, LEPR, DST, FBN1, DHX34, CPEB3, TMSB4X, ISG20L2, SREK1, ACTN4, FYTTD1, NQO1, RPS16, PHF3, HNRNPUL1, RBM25, DHX37, NSUN7, CORO1A, MYH9, LMNA, RPSA, DNAJC1, ZC3H12C, PRPF40A, ENOX1, PIWIL2, KCTD12, ALKBH1, PDLIM5, LGALS3, CCDC9, NANOS1, SUMO1, FAM120C, DDX25, MDC1, PAIP1, EZR, APOBEC3G, ZC3H12B, RTN4
